Paper: PMC12710432
Source: Rummagene, which extracts columns of genes from supplementary tables. Genes are given as human symbols even where the study used another organism, and not in the table's order.

Column: CTM2-15-e70542-s004.docx-6-Terms
Genes (7): CD96 GZMB KLRC1 KLRK1 LAMP1 NCR3 OCA2

Column: CTM2-15-e70542-s004.docx-7-Terms
Genes (6): CD96 GZMB KLRC1 KLRK1 LAMP1 NCR3

Column: CTM2-15-e70542-s004.docx-9-Terms
Genes (5): CD69 KLRC1 KLRG1 KLRK1 LAMP1
